Paper: PMC4816162
Gene lists read by software from the paper's tables and supplementary files (Rummagene). Names were converted to human gene symbols, whatever the organism studied; row order is not kept.

Column: cddis2015275a.nxml--BCL-2_family_member
Caption: proteins BID, BIM, BAD, p53 upregulated controller of apoptosis (PUMA) and NOXA (refer to **Table 1**)  BCL-2 protein family members and their functionBCL-2BCL-xLBCL-wBFL-1MCL-1BAXBAKBIMBIDBADBIKNOXAPUMA
Genes (8): BBC3, BID, BAD, BAX, BCL2L11, BAK1, BIK, PMAIP1
